Paper: PMC13649652
Source: Rummagene, which extracts columns of genes from supplementary tables. Genes are given as human symbols even where the study used another organism, and not in the table's order.

Column: 41419_2026_9115_MOESM1_ESM.docx-2-Gene
Genes (7): CCND2, COL1A2, SPP1, MYB, COL4A2, SGK2, COL5A1
